Paper: PMC4806925
Gene lists read by software from the paper's tables and supplementary files (Rummagene). Names were converted to human gene symbols, whatever the organism studied; row order is not kept.

Column: pone.0152135.s006.docx-0-Protein_Name
Caption: PRDX1, PRDX3, Nrf2, Nrf2 (phospho S40), KEAP1, FOXO1 (FKHR), and FOXO3A are listed in **S3 Table**  Antibodies used in this study.(DOCX)  Click here for additional data file
Genes (10): CAT FOXO3 GPX1 GSR KEAP1 NQO1 PRDX1 PRDX3 SOD1 SOD2

Column: pone.0152135.s008.docx-0-Proteins
Caption: active states and non-hibernating bats, and rats were examined (Fig 3, S1 Fig and **S5 Table**)  Expression levels (mean ± SD) of the proteins in different mammalian species.(DOCX)  Click here for additional data file
Genes (9): CAT GPX1 GSR NQO1 PARK7 PRDX1 PRDX3 SOD1 SOD2
